Source: Rummagene, which extracts columns of genes from supplementary tables. Genes are given as human symbols even where the study used another organism, and not in the table's order.

Genes (6): ALKBH5, FTO, LAMTOR5, METTL14, METTL3, YTHDF2
Column: ijms-19-02515.nxml--Type

Paper: PMC6164065
